Source: Rummagene, which extracts columns of genes from supplementary tables. Genes are given as human symbols even where the study used another organism, and not in the table's order.

Genes (788): ETV3, IKZF1, MXI1, ZNF410, CDX1, SERTAD1, EGR3, OTX1, ARID3A, POU3F2, IRF2, URI1, PRDM14, BIN1, BHLHE41, ATM, DENND4A, DDX5, FOSL2, ID1, ATRX, CHD8, JUND, KAT5, NR5A1, RBPJ, PIAS2, TIAL1, ARNT, NRL, HES1, KLF5, NR4A1, BRD7, ZIC1, HNF1B, IRF3, DDIT3, NONO, HOXA10, TOP2B, AR, SP2, ZBTB5, SMAD1, LIMD1, HOXC11, CTNNBIP1, NFIB, SLA2, NPM1, MSX1, MRTFA, EGF, CEBPA, BACH2, GATA2, ERF, TFPT, DAXX, TRAF6, PAX1, CTNNB1, BPTF, HMGA2, APC, MLXIPL, HDAC10, IRF7, NCOA3, HTATIP2, DLX4, PTF1A, DR1, BDP1, TBL1X, XRCC5, NCOA1, BMAL2, HIVEP2, SUGP1, POU2F1, PIAS3, JUN, MTA1, ZNF143, RFX1, SMAD2, PML, COP1, KDM4B, PLAGL2, JUNB, KLF3, BMAL1, CLOCK, ATF3, ERG, PHOX2A, HLTF, NFKB1, HIF1A, TP53BP1, TP73, VEZF1, NR2F6, FOXL2, MAFA, HOXB4, HOXC10, TSG101, PLAG1, TEAD4, NUPR1, STAT6, KLF13, NR2F1, ETV5, MYCN, MZF1, BRCA2, ETV7, ZNF267, LIN28A, MAFB, HDAC3, ECD, KLF16, GABPB2, CREB5, ELK3, LMO3, KCNIP3, TBX21, NSD2, RUVBL1, LDB1, ZBTB2, HMGN1, CTCFL, FOSL1, ETV1, YBX1, EPAS1, TSC22D3, LRRFIP1, RBMX, TFAP4, PBX2, BTAF1, BCL3, MAF, CITED2, TBPL1, TFCP2, HNF1A, PITX3, ELK1, GATA4, SMAD3, HOPX, SMURF2, HLF, FOXO4, NR4A3, DBP, PHB2, HOXD9, RUNX2, NR1D1, HEY2, CREB3, PPARGC1A, SSB, FOXO3, MAFF, NR2E3, TFAP2C, SIRT1, CNOT8, NFYB, DLX3, MYC, FOXN1, EBF1, SOX4, SLC2A4RG, HDAC11, TBX3, HSF4, KLF6, AIRE, ZNF24, ZNF160, NAB2, E2F6, KLF2, MAX, TFCP2L1, ATF4, FOSB, NKX2-2, BCL6, NR4A2, APBB1, SP100, ASCL1, IKBKB, REL, ZFHX3, CTBP1, FOXD3, GLI2, HR, XRCC6, SUZ12, PITX2, ANKRD1, HIF3A, LMO4, CEBPD, KLF4, EIF2AK2, ATF7, SOX2, HOXD13, IRF1, HDAC5, ID4, ZBTB16, UPF2, ILF2, NHLH2, CREB3L4, ZFP36, MITF, IRF5, STAT1, EOMES, PAX3, SALL4, YEATS4, POU4F1, GATA6, THRA, ESR2, SIM2, NFAT5, NFE2L2, RFX5, FOXI1, ID2, PREB, TAF4, FOXH1, PURA, IRF9, HDAC4, LEF1, POU5F1, PLAGL1, RARA, WWTR1, NFRKB, SPEN, MYB, DNMT1, JDP2, POLR1A, KLF14, ZBTB7A, MTA3, CDC5L, PBX1, ETS1, SPIB, OLIG2, CNBP, TFAP2A, PAX6, KMT2C, TCF12, PIAS4, HSF1, ZIC2, LCOR, GSC, ZNF202, SND1, ASXL1, ZNF224, ATF2, NELFB, STAT2, TLE5, CRTC1, SMAD7, LHX3, XPC, NPAS2, TRIP6, HBP1, ASH1L, LHX4, MXD4, RARB, MEF2B, STAT5B, POLR1H, NFKBIA, KDM4C, E2F1, CREG1, XBP1, SNIP1, NKX2-5, COPS5, CIITA, GTF3A, RFX3, MEN1, CBFA2T3, FOXP2, RARG, ZNF300, DMAP1, SEC14L2, ARX, ZNF444, RUNX3, IRF4, GTF2A1, BARD1, NFKBIZ, SP3, PHF10, FOXM1, STAT3, ETV4, NPAS3, KAT2B, NRF1, DDB2, EAPP, NR3C2, AHR, HNF4A, UHRF1, KDM2A, NFATC3, FOXA3, ATF6, SOX6, EP300, GABPA, NR3C1, E2F5, RNF14, CTCF, FOXP1, MYOG, TAL1, ZBTB14, TBX5, E2F2, PPARD, BACH1, ELF3, NFIA, DEDD, KLF10, NR1H4, TBX20, NAB1, SIN3A, DACH1, USF1, FOXK2, TBP, HNF4G, EWSR1, BMI1, L3MBTL1, TCF7, ZHX2, HEXIM1, SMAD4, FUBP3, TRIM25, NOTCH3, NCOA6, MTA2, CEBPG, WDR5, RBL1, RFXANK, SHOX, FOXC2, HEY1, TFDP3, SRCAP, YY1, CBX8, MLLT3, DUX4, TCFL5, ATF5, RUNX1, AIP, ZIC3, SKIL, ZEB2, HDAC9, PHOX2B, ZNF335, TCF19, TRIM28, LMX1B, CEBPB, HIRA, ING1, HIC1, HNRNPD, NCOR1, HOXC8, HOXA7, TTF2, ELL, TWIST1, SOX10, SATB2, TEF, SOX5, POU2AF1, NR2C2, FOXQ1, TLX1, RELA, TOB1, SF1, TAF1, SREBF2, NR2F2, APEX1, PIAS1, SMARCA4, ING4, HINFP, AATF, ABL1, FOXE1, NR1H3, GABPB1, FOXP3, TAF5, PRDM1, MSC, FOS, EED, ELF4, BARX2, CREB1, HOXB1, EBF3, NRIP1, MLLT10, PAX5, ZNF239, NFIC, E4F1, E2F4, POU3F4, HLX, TFDP1, KLF12, HOXC6, TNFAIP3, ZBTB17, KHSRP, FOXJ1, SMG6, BCL11A, UBP1, EHF, E2F3, NR0B1, MYBL1, FOXC1, CRX, SOX11, PER1, ZNF148, SMARCB1, PCBD1, NFATC1, LHX2, TCF4, VHL, EGR2, MEIS1, TCF7L2, TEAD1, CEBPZ, PAX2, GCM1, GFI1B, NFIL3, HAX1, ELF2, RORC, SP1, KLF1, ESRRA, MBD2, EAF1, MDM2, HDGF, SKI, MEF2A, FUBP1, PIR, CBFB, TBR1, PPARG, FHL2, BRPF1, ETV6, PDX1, STAT5A, RAD51, DRAP1, MDM4, NCOR2, MAML1, MCM2, PTTG1, ENO1, CBX7, ZEB1, ARID1A, SMARCA1, SOX9, FLI1, MXD1, MYOCD, EZH2, MEF2D, HOXB13, PAX8, MTF1, DLX5, ELF1, MED23, TRERF1, ZNF217, GTF2I, NFYC, ING2, E2F8, DEK, PER2, GATA3, POU1F1, UTF1, HMGB2, ATF1, GLI3, RELB, GLI1, TWIST2, PKNOX1, PITX1, ZFP36L1, RORA, NR1I2, SCD5, MYBBP1A, POU4F2, MYF6, SP7, BRCA1, SRY, NKX3-1, MBD1, PCGF2, TFAP2B, GZF1, NF1, BATF, IFI16, KLF9, HOXA5, CEBPE, LYL1, CDX2, STAT4, UBTF, NFKBIB, ELK4, PDCD11, NANOG, POU2F3, PPARA, ATOH1, ILF3, GTF2F1, FOXG1, NFE2, CRABP2, TP53, HOXA9, USF2, NR5A2, THRB, MED15, ZNF175, SOX17, ERCC2, LMO2, TFEB, NFATC2, IRF8, MAZ, MECP2, TRIM16, GFI1, TRIB3, SPIC, FOXL1, GLIS3, FOXF1, NR1H2, TRPS1, HOXA1, DNMT3L, PHF8, HSF2, MCM5, TP63, PARP1, EHMT2, WWP1, NR0B2, TSC22D1, FOXA2, BRIP1, OTX2, KLF15, KLF8, HES6, HDAC2, RB1CC1, RFX2, EGR1, KHDRBS1, CNOT7, HOXC9, HOXC13, DNMT3A, MYBL2, SIRT2, FUS, E2F7, RUNX1T1, FIGLA, HIPK2, POU3F1, NEUROD1, SNW1, POU2F2, FOXN4, MAL, FOXA1, ISL1, IRF6, PROX1, ETS2, TBC1D22A, UPF1, TBX2, GTF2B, NFYA, RB1, MSX2, GRHL1, ONECUT2, TLE3, HOXB7, RXRA, MLX, SIRT3, ZNF383, NR1I3, SSX2, HMG20B, MAFG, CDCA7L, NFE2L1, KAT6A, DDB1, ZNF423, PRDM2, NEUROG3, HAND2, TRIM22, CREBBP, PA2G4, ZNF350, GATA1, CREB3L1, SIX1, MED1, PAWR, RBL2, MEIS2, GCM2, SRSF1, SETBP1, PAX4, HHEX, SALL3, EVX1, SHOX2, NCOA2, SUPT3H, KLF7, PGR, DEAF1, ZMYND11, ID3, SPI1, FOXO1, HDAC1, ZNF382, NKX2-3, SRF, TCF3, PTMA, CHD4, MYOD1, FOXF2, NKX2-1, RBBP7, ONECUT1, ZNF76, ESRRG, SFPQ, HCFC1, GBX2, HOXD3, RREB1, ESR1, CREM, SNAI1, NFIX, MAFK, HOXA11, TRRAP, REST, HDAC7, BTG2, ESRRB, SNAI2, KLF11, CUX1, TGIF1, VDR, SREBF1, NELFCD, SPDEF, SCAND1, MEF2C, SP4, GATA5, RFXAP, HOXA4, NFKB2, JARID2, HOXD1, HEYL, HNRNPR, NCOA4, BTF3, EN1, ARID1B, SATB1, WT1, HMGA1
Column: media-4.xlsx-TRRUST_WT_Tun-name; media-4.xlsx-TRRUST_p53KO_Tun-name; media-4.xlsx-TRRUST_WT_His-name; media-4.xlsx-TRRUST_p53KO_His-name; media-4.xlsx-TRRUST_WT_Etop-name; and 1 more
Caption: both WT and HCT116 p53 null cells can be found in Fig. S3 and **Table S4**

Genes (18): KPNA2, DCTPP1, MEMO1, NUFIP1, COA3, MIS18A, MRPS34, MIPEP, PMP22, PTGFRN, GRB14, HNRNPDL, TLE1, YARS2, ECI2, NXT1, GLMN, MALSU1
Column: media-3.xlsx-common_down-Genes

Paper: PMC10055071
